Paper: PMC9314400 (part 1 of 19)
Source: Rummagene, which extracts columns of genes from supplementary tables. Genes are given as human symbols even where the study used another organism, and not in the table's order.

Column: 41467_2022_31950_MOESM17_ESM.xlsx-C1EC_non-DM_DEGs-Unnamed_0
Caption: Supplementary Dataset 14
Genes (355): ABI3BP, ACAN, ACTA2, ACTG2, ACTN1, ADGRA2, AHI1, AIF1L, AKAP13, ALDH2, ANGPT1, ANKRD12, ANXA4, AOC3, APOD, APOE, APP, AQP1, ARGLU1, ARHGDIB, ARID5B, ARL6IP4, ASPH, ATP6AP2, ATPAF1, AVPR1A, B2M, BBX, BCL6, BEX3, BST2, BTG1, C12orf57, C12orf75, C1QTNF1, CALD1, CALU, CASQ2, CCDC3, CCDC71L, CCN1, CCN2, CCND2, CCNL1, CCPG1, CD151, CD81, CDC37L1, CEBPD, CFD, CFH, CFL2, CHCHD2, CITED2, CLIC4, CLTB, CLU, CNN1, COL18A1, COL21A1, COL4A1, COL4A2, COL4A6, COL6A2, COMT, COPRS, COX4I2, COXFA4L2, CPAMD8, CPE, CPM, CPQ, CRELD1, CRLF1, CRYAB, CSAD, CSNK1A1, CSRP1, CSRP2, CTSD, CYTIP, DCN, DDIT4, DEMA1, DEPP1, DES, DHRS7, DKK3, DPT, DST, DSTN, DYNLT1, ECRG4, EDIL3, EEF1B2, EEF1D, EFEMP2, EGR1, EMILIN1, EMP2, ENTPD1, FABP3, FAM107B, FAU, FBLN1, FBXL3, FBXO32, FDFT1, FHL1, FHL2, FHL5, FIBIN, FILIP1L, FLNA, FLNC, FN1, FOS, FOSB, FOXC2, FOXF2, FOXP1, FRMD4B, FRZB, FSTL1, FTL, FUS, FXR1, GABARAPL1, GADD45A, GADD45B, GADD45G, GLIPR1, GLUL, GLYR1, GOLGA8B, GPX3, GRN, GSTK1, GUCY1A1, GUCY1B1, GYPC, HBA2, HBB, HES1, HES4, HEXIM1, HLA-A, HLA-B, HLA-C, HLA-DRA, HLA-F, HNRNPAB, HSPA5, HSPA8, HSPB1, HSPB6, HSPG2, HTRA1, ID3, IER2, IER5, IER5L, IFI16, IGFBP2, IGFBP5, IGFBP6, IGFBP7, IGSF8, ISCU, ISYNA1, ITGB1, ITM2B, JUN, JUNB, JUND, KANK1, KAZN, KCNA5, KCNAB1, KCNMB1, KLF2, KLF6, LBH, LDOC1, LEPROT, LGALS3BP, LGI4, LPP, LRRC17, LRRFIP2, LTBP3, LUZP1, LY6E, MAFB, MFAP4, MFGE8, MGLL, MGP, MINDY2, MMP24OS, MRAP2, MRPS6, MT1A, MT1E, MT1M, MT1X, MT2A, MYL11, MYL9, MYLK, MYOC, MYOZ1, NACA, NCAM1, NEXN, NFKBIA, NFKBIZ, NINJ1, NKTR, NLRP1, NME4, NOP53, NOTCH3, NPNT, NPTN, NR2F2, NRGN, NT5DC2, NTN4, NUCB1, OLFML3, OSTN, PALLD, PAM, PCBP2, PCP4, PCSK7, PDGFA, PDIA3, PDK4, PDLIM3, PDLIM7, PFDN5, PGAM2, PGF, PHIP, PHLDA2, PIK3R1, PINK1, PKM, PLN, PLPP1, PLPP3, POLR2J3, PPDPF, PPIC, PPP1R14A, PPP1R15A, PPP2R1A, PPP2R2B, PRKAR2B, PRUNE2, PSAP, PSMD9, PTGDS, PTMA, PTN, PTP4A3, RAB31, RALY, RARRES2, RBM3, RERG, RERGL, RGCC, RGS5, RGS7BP, RHEB, RHOB, RNASEH2C, RRAD, RRAGA, RSU1, RTN1, RTN4, S100A11, S100A4, S100A6, SARAF, SCARA3, SDHC, SERPING1, SESN3, SESTD1, SF1, SIRAL2, SLC22A3, SLC38A1, SLC38A2, SLC4A7, SLC7A2, SLIT3, SLMAP, SLX9, SMTN, SNRPB, SNRPN, SOD3, SORBS2, SOST, SPARCL1, SRRM2, SRSF5, SRSF7, ST6GALNAC6, STARD4, SULF1, SVIL, TACC1, TBX3, TGM2, THSD4, TIMP1, TIMP2, TINAGL1, TIPARP, TM2D1, TMEM47, TMEM59L, TNC, TOMM7, TPD52L1, TPM2, TPPP3, TPT1, TRDN, TSC22D1, TSC22D3, TSPAN7, TTC17, TUBA1A, TULP4, UBE2B, UQCRFS1, UTRN, VASP, VIM, WFDC2, WSB1, YPEL3, YWHAZ, ZBTB16, ZEB2, ZFAND5, ZFP36

Column: 41467_2022_31950_MOESM17_ESM.xlsx-C1EC_DMED_DEGs-Unnamed_0; 41467_2022_31950_MOESM15_ESM.xlsx-VSMC_DMED_DEGs-Unnamed_0
Caption: Supplementary Dataset 14
Genes (411): ABI3BP, ACTA2, ACTB, ACTG2, ACTN1, ADAMTS1, ADNP, ADRA2A, ADRA2C, AEBP1, AKAP13, AMD1, ANGPT1, ANGPT2, ANKRD11, ANKRD12, AP2B1, APOD, APOE, APOLD1, AR, ARFGAP3, ARHGAP10, ARHGAP29, ARID5A, ARID5B, ARPC1A, ARPC2, ATF3, ATG14, ATP1B3, ATP5F1E, ATP5ME, ATP6V1G1, AVPR1A, AXL, BAG3, BCL6, BGN, BHLHE40, BTG1, BTG2, C11orf24, C11orf96, C1QTNF1, C1QTNF7, C1S, CABIN1, CAP2, CAPG, CASQ2, CCDC107, CCDC3, CCDC71L, CCDC80, CCL19, CCL2, CCN1, CCN2, CCND2, CCNL1, CD82, CD99, CDKN1A, CEBPB, CEBPD, CES1, CFD, CFH, CIB1, CITED2, CITED4, CLIC4, CNFN, CNN1, CNN3, COA4, COL1A2, COL3A1, COL4A1, COMMD6, COMT, COX7A1, CPE, CPM, CPT1A, CREM, CRIP1, CRISPLD2, CRYAB, CSDC2, CSNK1A1, CSPG4, CSRNP1, CSRP1, CST3, CTXN1, CYCS, CYSTM1, DCN, DGKG, DLX5, DLX6, DNAJA1, DPT, DTWD1, DUSP1, DUSP4, DYNLL1, DYNLT1, EBF1, ECH1, ECM2, ECRG4, EDNRA, EFHD1, EGR1, EID1, EIF1, EIF4A1, ELP5, EMD, EMP3, ENAH, EPS8, ERCC6L2, ESAM, ESYT2, FABP4, FADS3, FAM13A, FAM162B, FBLN1, FGD4, FGF7, FHL2, FILIP1, FILIP1L, FKBP5, FLOT1, FOS, FOSB, FOSL2, FOXC2, FRMD4A, FRMD4B, FST, GABARAP, GABARAPL1, GADD45A, GADD45B, GADD45G, GBP2, GEM, GLG1, GLUL, GLYR1, GNAS, GPATCH8, GPX3, GUCY1A1, GUK1, H3-3B, H4C3, HBB, HCFC1R1, HES4, HEXIM1, HEY2, HIP1, HIPK2, HLA-A, HLA-B, HNRNPA0, HOXA10, HP1BP3, HRAS, HSF1, HSP90AA1, HSPA8, HSPB1, HSPB8, ID2, ID3, IDH1, IER2, IER5, IFITM3, IGFBP4, IGFBP5, IGFBP7, ILF3, IMP3, INTS6, ISL1, ISLR, ISYNA1, ITGA8, ITGB1BP1, JADE1, JAG1, JUN, JUNB, KANK2, KAT5, KCNA5, KCNAB1, KCNE4, KIF5C, KLF6, KLF9, LDAF1, LDHA, LGALS1, LMNA, LMO4, LONRF1, LPP, LRRC10B, LRRFIP1, LTBP1, LTBP4, LUC7L3, LUM, LYNX1, MAFB, MAFF, MAP3K7CL, MAP3K8, MAT2A, MCAM, MCL1, MFGE8, MIDN, MIF, MT1A, MT1E, MT1M, MT1X, MT2A, MUSTN1, MXRA7, MXRA8, MYC, MYH10, MYL9, MYLIP, MYOC, MYOM2, NAMPT, NBL1, NCOA2, NDRG1, NDUFA13, NDUFA3, NDUFB1, NDUFB8, NDUFV2, NEDD9, NES, NEXN, NFIA, NFIB, NFIX, NFKBIA, NFKBIZ, NME4, NNMT, NR2F2, NR3C1, NR4A1, NR4A3, NTHL1, NTN4, NUDT4, NXN, ODC1, PBX1, PCBD1, PCP4, PCSK7, PDK4, PDLIM3, PHB2, PHIP, PHLDA1, PHLDA2, PHPT1, PICALM, PIP5K1B, PKN2, PLAC9, PLCB4, PLEKHO1, PLK2, PLP2, PNRC1, POLE3, POMP, PPDPF, PPP1R12C, PRELP, PRRX1, PRUNE2, PTCH1, PTMA, PTP4A3, PXDC1, R3HDM2, RAB18, RAB20, RAP1B, RARRES2, RASL12, RFC1, RGCC, RGS16, RGS5, RHBDF1, RHEB, RHOB, RND3, ROMO1, RRAD, RRAGA, RSRP1, S100A13, S100A4, S100A6, S1PR3, SARAF, SAT1, SBDS, SBF2, SCX, SELENOK, SELENOP, SERPINI1, SERTAD1, SESN3, SIRAL2, SLC25A4, SLC25A6, SLC38A2, SLCO3A1, SLIRP, SLMAP, SMIM12, SMIM3, SMTN, SNAPC2, SNCG, SNRPN, SOCS3, SPARCL1, ST6GALNAC6, STARD4, STAT3, STOM, SUSD2, SYNM, TACC1, TBX3, THBS1, THRA, TIMP1, TIMP3, TIPARP, TLN1, TMBIM1, TMEM38B, TNFRSF12A, TNFRSF1A, TOMM7, TPD52L1, TPM2, TRIM47, TRIP6, TSC22D3, TTC17, TTLL7, TUBA1C, TUBB6, TULP4, TUSC1, UBE2D2, UBE2D3, UGCG, UPF2, UQCR11, UQCRFS1, VAPA, VASN, VCP, VMP1, WDR1, WFDC1, WFDC2, XRCC6, YBX3, YPEL5, ZBTB16, ZEB2, ZFAND5, ZFHX4, ZFP36, ZFP36L2, ZNF703, ZNF704, ZNF706, ZYX

Column: 41467_2022_31950_MOESM17_ESM.xlsx-C2EC_non-DM_DEGs-Unnamed_0
Caption: Supplementary Dataset 14
Genes (511): A2M, ACAA2, ACADVL, ACAN, ACAT1, ACTA2, ACTB, ACTC1, ACTG2, ACTN1, ADAMTS1, ADCY5, ADH5, ADIRF, AFF1, AHNAK, ALDH2, ALDOA, ALKAL2, ANGPT1, ANGPT2, ANKRD35, ANO1, ANTXR2, ANXA1, AOC3, APEH, APOC1, APOD, APOE, ATF3, ATP5F1B, ATP5F1C, ATP5MC3, ATP5MK, ATP5PB, ATP5PF, ATP6AP2, B2M, B3GALNT2, B4GAT1, BCAM, BCL6, BEX4, BOC, BORCS7, BSG, BST2, BTG2, C11orf96, C12orf57, C12orf75, C14orf132, C1QTNF2, C1orf54, CA3, CABIN1, CAMK2G, CAMK2N1, CAPG, CAPS, CASQ2, CAT, CAVIN2, CCDC3, CCDC71L, CCDC80, CCL19, CCN1, CCN2, CCN5, CCND1, CCZ1, CD151, CD63, CD81, CDK2AP2, CDK6, CDKN1A, CEBPB, CEBPD, CES1, CETN2, CFH, CFL2, CHCHD10, CHMP5, CHRDL2, CITED2, CKB, CKMT2, CLIC5, CLSTN2, CLU, CNN1, CNN3, COL18A1, COL1A1, COL4A1, COL4A2, COL6A2, COL8A1, COMP, COPS8, CORO1B, COX5A, COX6B1, COX7B, CPE, CPED1, CPM, CPNE3, CPQ, CPXM2, CRELD1, CRIM1, CRYAB, CSDC2, CSGALNACT1, CSRP1, CTDSPL, CTSL, CTXN1, CYBA, CYBRD1, CYCS, CYFIP2, CYP1B1, DCN, DDIT4, DENND2B, DEPP1, DES, DHRS7, DICER1, DLX5, DMPK, DNAJA1, DNAJB9, DOK5, DPP7, DPT, DPYSL2, DSTN, DUSP1, DYM, ECH1, EDIL3, EDNRA, EEF1B2, EEF1D, EFR3A, EGR1, EIF3B, EIF3G, EIF4H, ELP5, EMILIN1, EMP2, EMP3, ENDOD1, EPHA3, EPS8, FAM114A1, FAM234A, FAU, FBL, FBLIM1, FBLN7, FBXW5, FDFT1, FEZ1, FGF10, FGF7, FHL5, FILIP1, FILIP1L, FKBP4, FKBP5, FLNA, FLNC, FMOD, FOS, FRZB, FST, FSTL1, FUS, FZD3, FZD7, GADD45A, GADD45G, GAPDH, GAS1, GATD3, GGT5, GIGYF2, GLS, GLUL, GNA11, GOLGA8A, GOLGA8B, GPBP1L1, GPI, GPX3, GSTM5, GSTP1, GUCY1A1, H4C3, HACD1, HADHB, HAND2, HLA-A, HLA-B, HLA-C, HLA-DRA, HNRNPDL, HP1BP3, HSD17B12, HSPA1B, HSPA5, HSPA8, HSPB1, HSPB6, HSPB8, HSPG2, ID1, ID2, ID3, ID4, IDH2, IDS, IER5L, IFI16, IFITM2, IGF1, IGFBP2, IGFBP3, IGFBP5, IGFBP6, IGFBP7, IL1R1, ILK, INAFM1, INMT, ITGA1, ITGA8, ITGB1, ITIH5, ITM2B, ITM2C, JAM3, JUN, JUNB, JUND, KCNA5, KCNAB1, KCNMB1, KLF2, KLF9, LAP3, LAPTM4A, LDB3, LDOC1, LGALS3, LIMS1, LRRC17, LTBP4, LUM, LY6E, LYPLAL1, MAGED2, MAOB, MAP1B, MARVELD1, MCAM, MCL1, MDH1, MDK, MFAP5, MFF, MFGE8, MGLL, MGP, MINDY2, MMP24OS, MPC2, MPDZ, MRAP2, MRPL23, MRPS16, MRPS6, MSRB3, MT1E, MT1M, MT1X, MT2A, MXRA7, MYEF2, MYH10, MYL11, MYL9, MYLK, MYOC, MZT2A, NACA, NAP1L1, NCAM1, NCOA1, NCOA6, NDUFA6, NDUFB3, NDUFB9, NDUFV2, NEXN, NFIL3, NFKBIA, NHERF2, NME4, NOL3, NOP53, NOTCH3, NPDC1, NPM1, NPTN, NR1D1, NR1H2, NR2F2, NR4A1, NRP1, NSMF, NTRK2, ODC1, OLFML3, OSR2, P2RX1, PALLD, PBXIP1, PCBD1, PCP4, PDE5A, PDK4, PDLIM3, PDLIM7, PFDN5, PFN1, PGAM1, PGAM2, PGF, PGM1, PGM5, PHF5A, PHYH, PI15, PITX1, PKIG, PKM, PLA2G2A, PLA2G2C, PLN, PLOD1, PLPP1, PLPP3, PNCK, PNRC1, PPDPF, PPDPFL, PPP1R12B, PPP1R14A, PPP1R1A, PPP3CB, PRKCB, PRMT1, PRRX1, PRRX2, PRSS23, PSAP, PTEN, PTGDS, PTGIS, PTGR1, PTN, PTP4A3, PYCARD, PYGB, QKI, RAB34, RAB4A, RACK1, RAD23A, RAMP1, RARRES2, RASD1, RASGRP2, RASL12, RBPMS2, RCAN2, RERGL, RGS2, RGS5, RHEB, RHOB, RNPC3, RRAD, RRAGA, RSL1D1, RTL8C, RTN1, S100A10, S100A11, S100A13, S100A4, S100A6, SCARA3, SCOC, SDHC, SELENBP1, SERPINF1, SESN3, SF1, SH3BGRL, SIRAL2, SIVA1, SLC12A2, SLC25A4, SLC25A5, SLC7A2, SLIT3, SLITRK4, SLMAP, SMOC1, SMOC2, SMTN, SNCG, SOCS3, SORBS2, SOST, SPARCL1, SPATS2L, SPON2, SPTBN1, SQSTM1, SRRM2, SRSF3, SRSF8, STEAP4, SUPT16H, SYNE2, SYNM, SYPL1, TAGLN, TAGLN2, TBX2, TCEAL4, TCF7L1, TGFBI, TGM2, TIMMDC1, TIPARP, TJP2, TM4SF1, TMEM106C, TMEM123, TMEM176A, TMEM176B, TMEM181, TMEM35A, TMSB4X, TNC, TNFAIP8, TNFSF12, TNRC6A, TOB1, TOMM7, TPGS1, TPM1, TPM2, TPPP3, TPT1, TRDN, TSC22D1, TSC22D3, TSPAN18, TSPAN3, TSPAN4, TTC3, TUBA1A, TXNIP, UACA, UAP1, UBA52, UBC, UBE2V2, UBXN1, UQCR10, UQCRC1, UQCRC2, UTRN, UXT, VASN, VDAC3, VWA1, WASHC3, WFDC1, WSB1, YPEL3, ZBTB16, ZC3H13, ZEB2, ZFHX4, ZFP36, ZFP36L1

Column: 41467_2022_31950_MOESM17_ESM.xlsx-C2EC_DMED_DEGs-Unnamed_0
Caption: Supplementary Dataset 14
Genes (902): A2M, ABCC9, ABRA, ACAA2, ACADVL, ACAP2, ACAT1, ACO2, ACOT2, ACSL3, ACTA2, ACTB, ACTC1, ACTG2, ACTN1, ACVRL1, ADAMTS1, ADGRA2, ADH5, ADISSP, ADRA2C, AEBP1, AHNAK, AK3, AK6, ALDH1A1, ALDH1B1, ALDH2, ALDOA, ANGPT1, ANGPT2, ANGPTL1, ANGPTL2, ANGPTL4, ANKRD11, ANKRD65, ANKRD9, ANO1, ANTXR2, ANXA1, ANXA11, ANXA4, ANXA5, AP2M1, AP3S1, APOC1, APOD, APOE, APOL6, APP, AQP1, AR, ARF1, ARGLU1, ARHGAP10, ARHGAP20, ARID5A, ARL2BP, ARLN, ARMC8, ASAH1, ASB2, ATF3, ATF4, ATF7IP, ATP1B3, ATP2A2, ATP5F1B, ATP5F1C, ATP5F1E, ATP5MC3, ATP5ME, ATP5PB, ATP5PF, ATP6V1E1, ATPAF1, AURKAIP1, AVPI1, B2M, B3GALNT2, B4GALT1, BAG1, BAG2, BAIAP2, BCAS2, BCAS4, BCL6, BPNT2, BPTF, BRD2, BRI3, BSG, BTC, BTG2, C11orf24, C11orf58, C11orf96, C12orf57, C14orf180, C1QTNF1, C1R, C1S, CA3, CALCOCO1, CALM1, CALM2, CALM3, CALU, CAMK2G, CAMK2N1, CAMTA1, CAP1, CAP2, CAPG, CAPN2, CAPZA2, CAPZB, CASQ2, CAST, CAV2, CAVIN2, CCDC107, CCDC3, CCDC69, CCDC71L, CCDC80, CCDC85B, CCN1, CCN2, CCN5, CCND1, CCND2, CD151, CD59, CD81, CD9, CDC37L1, CDC42, CDC42EP3, CDIPT, CDKN1A, CEBPB, CEBPD, CELF2, CES1, CFAP410, CFD, CFL2, CHCHD10, CHCHD3, CHD3, CHD4, CHLSN, CHMP1B, CHMP2B, CHMP4A, CHRDL1, CIB2, CITED2, CKB, CKMT2, CLEC3B, CLIC4, CLIC5, CLSTN2, CLU, CNBP, CNIH1, CNN1, CNST, COL14A1, COL18A1, COL1A1, COL1A2, COL21A1, COL3A1, COL4A1, COL5A2, COL6A1, COL6A3, COMMD6, COMP, COMT, COPS8, COX14, COX4I1, COX5A, COX6C, COX7B, CPE, CPM, CPXM2, CREBBP, CRELD1, CREM, CRIP1, CRIP2, CRISPLD2, CRTAP, CRYAB, CSDC2, CSGALNACT1, CSNK1A1, CSNK2B, CSPG4, CSRNP1, CSRP1, CSTB, CTSA, CTSB, CTXN1, CX3CL1, CYB5R3, CYBA, CYBRD1, CYC1, CYCS, CYS1, CYSTM1, DAAM1, DACT3, DAPK3, DARS1, DBI, DCN, DCTN2, DCTN6, DDIT4, DENND2B, DEPP1, DES, DEXI, DKK3, DLX5, DLX6, DMPK, DMTN, DNAJB4, DOK5, DPT, DPYSL3, DSTN, DUSP1, DUSP3, DYNLL1, DYNLRB1, DYNLT1, DZIP1, EBF1, ECH1, EDNRA, EEA1, EEF1B2, EEF1D, EGR1, EHBP1L1, EID1, EIF1, EIF2AK2, EIF3B, EIF4B, EIF4H, ELK3, ELOC, EMC3, EMD, EMP2, EMP3, EPAS1, EPB41L2, EPHA3, EPHX1, ERAP2, ERH, ESAM, ESRRA, ESYT1, ESYT2, ETFB, EVA1C, EWSR1, EZR, FAM114A1, FAM13A, FAM234A, FAM32A, FAU, FBL, FBLN1, FBLN7, FBN1, FBXO32, FBXW5, FGF7, FGL2, FHL1, FHL2, FILIP1, FILIP1L, FLNA, FLNB, FLNC, FMOD, FN1, FOS, FOSB, FOXF1, FOXF2, FRZB, FST, FTL, FXYD6, FYTTD1, FZD3, GABARAP, GABARAPL1, GADD45B, GAPDH, GEM, GGT5, GHITM, GLIPR2, GLUL, GNA11, GNG11, GNG12, GNG5, GNG7, GOLGA8B, GOLIM4, GPD1L, GPI, GPNMB, GPR155, GPX3, GRN, GSN, GYG1, H2AZ2, H4C3, HACD1, HACD3, HADHB, HAGH, HBA2, HBB, HES4, HGF, HIF3A, HLA-A, HLA-B, HLA-C, HLA-E, HLTF, HNRNPA0, HNRNPD, HP1BP3, HRAS, HS1BP3, HSD17B6, HSF1, HSP90AB1, HSP90B1, HSPA1A, HSPA1B, HSPA8, HSPB1, HSPB3, HSPB6, HSPB7, HSPB8, HSPG2, IAH1, ID2, ID3, ID4, IDH2, IDH3A, IER2, IER3, IER5, IER5L, IFI16, IFI27L2, IFITM2, IFITM3, IGF1, IGFBP3, IGFBP4, IGFBP5, IGFBP6, IGFBP7, IL1R1, IL32, ILK, INAFM1, INTS6, IPO9, IRS2, ISCU, ISG15, ISL1, ITGB1BP1, ITGB5, ITM2C, ITPK1, JAG1, JAK1, JAM3, JUN, JUNB, JUND, KANK2, KAT6B, KCNA5, KCNAB1, KCND3, KCNH2, KCNMA1, KCNMB1, KCTD12, KDM5A, KIF5B, KLF2, KLF4, KLF6, KLF9, KMT2A, KNOP1, LAMA5, LAPTM4A, LBH, LBR, LDB3, LIMS1, LIMS2, LMAN1, LMNA, LRP1, LRP10, LRRC2, LRRFIP1, LSP1, LTBP1, LTBP2, LTBP3, LTBP4, LUM, LY6E, LZTS2, MAF, MAF1, MAFB, MAFF, MAGED2, MALSU1, MAML2, MANBAL, MAOB, MAP1A, MAP1B, MAP1LC3A, MAP1LC3B, MAP7D1, MAP7D3, MAPRE1, MARCKS, MARVELD1, MAT2A, MCAM, MCL1, MDH1, MDH2, MDK, METRNL, MFAP5, MFF, MFGE8, MGLL, MGP, MGST2, MICOS10, MIF, MLF2, MMP2, MORF4L2, MPC1, MPC2, MRC2, MRFAP1, MRGPRF, MRPL20, MSN, MT1X, MTCH1, MTDH, MXI1, MYCBP2, MYH9, MYL11, MYL12A, MYL6, MYL6B, MYL9, MYLK, MYOC, MYOM2, MYOZ1, NAA38, NACA, NAMPT, NAP1L1, NAPA, NCAM1, NCOA1, NCOR1, NCS1, NDN, NDRG2, NDUFA13, NDUFA5, NDUFA6, NDUFA7, NDUFA8, NDUFAB1, NDUFAF3, NDUFB1, NDUFB10, NDUFB8, NDUFB9, NDUFS2, NDUFV2, NEK6, NET1, NEURL1B, NEXN, NFIA, NFIB, NFIC, NFIX, NFKBIA, NFKBIZ, NINJ1, NME4, NNMT, NOTCH2, NOTCH3, NPDC1, NPNT, NPTN, NR1H2, NR2F2, NR3C1, NR4A1, NR4A2, NR4A3, NRP1, NRP2, NSA2, NSMCE4A, NSMF, NTNG1, NTRK2, NXN, OAT, ODC1, OLFML2B, OSR1, OSR2, OSTN, P2RX1, P4HA3, PALLD, PARP1, PBXIP1, PCBD1, PCBP2, PCOLCE, PCP4, PDGFRB, PDHA1, PDHB, PDK2, PDK4, PDLIM1, PDLIM3, PDLIM4, PDLIM5, PDLIM7, PEBP4, PELI2, PER1, PERP, PFDN5, PFN1, PGAM1, PGK1, PGM1, PGM2L1, PGM5, PHACTR2, PHF14, PHF3, PHF5A, PHGDH, PHIP, PHLDA1, PHLDA3, PHYH, PIGP, PIGT, PIP4P2, PKIG, PKM, PLAAT3, PLAC9, PLAU, PLEKHO1, PLN, PLPP1, PLTP, PLXND1, PMPCB, PNCK, PNPLA2, PNRC1, PODN, POGLUT3, POLR2C, POPDC2, PPDPFL, PPP1CB, PPP1R12A, PPP1R12B, PPP1R12C, PPP1R14A, PPP1R15A, PPP1R1A, PPP2R1A, PPP2R2B, PPP2R3B, PPP3CA, PRDX1, PRDX6, PRKAG2, PRKCB, PRKRA, PRNP, PROCR, PRPF40A, PRRX1, PRSS23, PSAP, PSMA2, PSMD2, PSMD7, PSME1, PSME2, PTGDS, PTGIS, PTP4A1, PTP4A3, PTPRA, PTTG1IP, PYGB, PYURF, QKI, R3HDM2, RAB4A, RAB5IF, RAB7A, RAC1, RACK1, RAD23A, RAMP1, RAMP2, RAP1A, RAP1B, RASL11A, RASL12, RBMS1, RBPJ, RBPMS2, REEP5, REXO2, RGCC, RGS2, RGS5, RHEB, RHOB, RIF1, RNASE4, RNASEH2C, RND3, RNF115, RNF181, RNF7, RNH1, ROMO1, ROR2, RORB, RRAD, RRAGA, RRAS, RRBP1, RSL1D1, RTF1, RTL8A, RTL8C, RTN1, RTN4, S100A4, S100A6, SACK1D, SAP18, SAP30, SAT1, SBDS, SBSPON, SCAMP1, SCN1B, SCRG1, SCX, SDC4, SDCBP, SDHB, SDHC, SDHD, SELENOK, SELENOM, SELENOP, SELENOW, SENP6, SERTAD1, SETBP1, SF3B2, SF3B4, SFRP1, SGCA, SH3BGR, SH3GLB2, SIRAL2, SIX2, SKP1, SLC25A11, SLC25A3, SLC25A39, SLC25A4, SLC25A5, SLC39A1, SLC6A8, SLC7A2, SLMAP, SLPI, SMARCA5, SMARCD3, SMTN, SNAI2, SNAPC2, SNRNP25, SNRPN, SOCS3, SORBS2, SOX4, SPAG7, SPARC, SPEN, SPON2, SPRYD3, SPTBN1, SQSTM1, SRGN, SRPX, SRRM1, SRRM2, SSPN, SSR4, STAT3, STEAP4, STUB1, SUCLG1, SUPT16H, SYNE2, SYNGR2, SYNM, SYNPO, SYPL1, SYTL2, TACC1, TACC2, TAGLN, TAGLN2, TAOK3, TBX3, TDO2, TENT5B, TGFB1I1, THSD4, THY1, TIMM10, TIMMDC1, TIMP3, TIMP4, TIPARP, TLE5, TLN2, TM4SF1, TMA7, TMBIM4, TMED7, TMEM106C, TMEM109, TMEM14C, TMEM158, TMEM176A, TMEM176B, TMEM259, TMEM35A, TMEM47, TMEM54, TMOD1, TMSB10, TMSB4X, TMUB2, TNFRSF12A, TNFSF12, TNRC6A, TNRC6C, TNS2, TNXB, TOB1, TOB2, TOMM7, TP53INP2, TPD52L1, TPI1, TPM1, TPM2, TPT1, TRAPPC3, TRIM56, TRIP6, TRMT61A, TSC22D1, TSC22D3, TSEN34, TSLP, TSPAN18, TSPAN2, TSPAN7, TSSC4, TTC3, TUBA1A, TUBA1B, TUBB, TUBB2A, TUBB6, TUSC2, UAP1, UBA52, UBC, UBE2B, UBE2V2, UNC45A, UQCRC1, UQCRC2, UQCRFS1, USP12, USP53, USP8, UTRN, UXT, VCAM1, VDAC2, VDAC3, VEGFB, VIM, VMP1, VWA1, WBP2, WDR1, WEE1, WFDC1, WFDC2, WFS1, WLS, WSB1, XPO1, XRCC6, YBX3, YPEL5, YTHDC1, ZC3H13, ZEB2, ZFHX4, ZFP36, ZFP36L1, ZFP36L2, ZKSCAN1, ZNF444, ZSCAN18, ZYX

Column: 41467_2022_31950_MOESM17_ESM.xlsx-C3EC_non-DM_DEGs-Unnamed_0; 41467_2022_31950_MOESM15_ESM.xlsx-PC_non-DM_DEGs-Unnamed_0
Caption: Supplementary Dataset 14
Genes (540): A2M, ACTB, ACTG2, ACTN4, ADAMTS1, ADAMTS4, ADAMTS5, ADIRF, ADISSP, ADRA2B, AEBP1, AGT, AHNAK, AHR, AKAP13, AKIRIN1, ALDH2, ALDOA, ALKAL2, ANGPT4, ANGPTL4, ANXA1, ANXA2, AP3S1, APOC1, APOD, APOE, APOLD1, APRT, ARHGAP29, ARHGAP42, ARHGAP6, ARHGDIB, ARID5B, ARLN, ARPC5, ASAH1, ASAP1, ATF2, ATF3, ATP5F1B, ATP5F1E, ATP5MC1, ATP5MC2, ATP5MJ, B2M, B3GNT2, BAZ2B, BCAM, BCL6, BDP1, BEX4, BMP2, BMP5, BNIP3L, BPTF, BST2, BTG1, BTG2, BTG3, BZW1, C11orf96, C12orf57, C1QBP, C1QTNF1, CA3, CAMK2N1, CASQ2, CAT, CAV1, CAV2, CAVIN3, CBFA2T3, CCDC102B, CCDC3, CCDC71L, CCDC80, CCL2, CCL8, CCN1, CCN2, CCND1, CCND2, CCNG2, CCZ1, CD151, CD44, CD46, CD63, CD74, CD81, CD9, CDC42EP4, CDK12, CDKN1A, CEBPB, CEBPD, CEBPZ, CEP290, CEP57, CFD, CFH, CHCHD2, CHD6, CHD9, CHMP5, CHN1, CIRSR, CLIC4, CLMN, CLSTN2, CNR1, COL18A1, COL21A1, COL3A1, COMMD6, COX4I2, COX6A1, COXFA4L2, CPE, CPM, CRISPLD2, CRLF1, CRYAB, CSGALNACT1, CSNK1A1, CSRNP1, CSRP2, CTDSP1, CYBRD1, CYP1B1, CZIB, DAAM1, DARS1, DCN, DDIT3, DDIT4, DDX21, DEMA1, DEPP1, DES, DGKZ, DIMT1, DIPK1C, DLC1, DNAJA1, DNAJB4, ECRG4, EEA1, EEF1B2, EEF1D, EFHD1, EGFLAM, EGR1, EIF1, EIF1AX, EIF2AK2, EIF3D, EIF4EBP1, EMP1, EMP2, EMX2, ENDOD1, ENTPD2, EPAS1, EPHX1, EPN2, EPS8, EPS8L1, ESAM, ETS2, EZR, FABP4, FAM107A, FAM110A, FAM13C, FAM162B, FBL, FBXL3, FBXO32, FHL2, FHL5, FILIP1, FILIP1L, FKBP5, FLNA, FNDC3B, FOSL2, FOXC1, FOXO3, FRMD3, FRZB, FTL, FXR1, FXYD6, GABPA, GADD45A, GADD45G, GCC2, GDI1, GJA4, GJC1, GLUL, GNB4, GNG11, GOLGA4, GOLGB1, GPER1, GPM6B, GPRC5C, GPX3, GPX4, GTF3A, H1-10, H3-3B, HBA2, HBB, HBP1, HES4, HEXIM1, HIF1A, HIGD1B, HLA-A, HLA-DRA, HMCN2, HMGN2, HNRNPA0, HNRNPA2B1, HNRNPC, HNRNPDL, HSD17B11, HTRA1, ID3, IER2, IER5L, IFIT2, IGFBP2, IGFBP3, IGFBP5, IGFBP7, INMT, IRF1, IRF2BP2, ISYNA1, ITFG1, ITIH5, ITM2B, ITSN1, JADE1, JAG1, JKAMP, JMJD1C, JUN, JUNB, JUND, KANSL1L, KBTBD7, KIF5B, KLF2, KLF6, KLF9, KLHL23, KLHL36, KTN1, LAMB2, LDB3, LGALS3, LHFPL6, LIFR, LMO3, LMOD1, LPL, LPP, LRRFIP1, LSP1, LTBP4, LUC7L, LURAP1L, MAF, MAFB, MAFF, MAP1LC3B, MAP3K8, MAPK10, MAT2A, MCL1, MCM7, MDK, MEF2C, MFGE8, MGLL, MIDN, MIER1, MINDY2, MLH3, MMP2, MOCS1, MORF4L1, MRPS26, MT1A, MT1E, MT1M, MT1X, MT2A, MTREX, MXI1, MYC, MYH11, MYL9, MYLK, MYO1B, MYOC, MYOF, N4BP2L1, NACA, NAMPT, NAPA, NCK2, NCOA7, NDUFB1, NET1, NEXN, NFE2L2, NFIB, NFIL3, NFIX, NFKBIA, NIBAN1, NIN, NIT2, NKAPD1, NLRP1, NME4, NNMT, NOP53, NPNT, NR2F2, NR4A1, NREP, NRGN, NSD1, NSD3, NUDT4, OAF, OAT, OAZ2, ODC1, OLFM2, OSR2, OTUB1, PABPC1, PALLD, PBXIP1, PCBP1, PCBP2, PCM1, PCMTD1, PDE4C, PDGFRB, PDK4, PDLIM5, PEAR1, PER1, PFDN5, PGF, PGM5, PGRMC2, PHLDA1, PI15, PICALM, PIGP, PIP4P2, PIP5K1B, PKIG, PLA2G2A, PLA2G5, PLCE1, PLCL1, PLEKHH3, PLN, PLXDC1, PMEPA1, PMP22, PNRC1, PPDPF, PPP1CB, PPP1CC, PPP1R12A, PPP1R12B, PPP1R14A, PPP1R14B, PRPH, PSAP, PSMB3, PSME2, PTEN, PTGDS, PTGER3, PTK2, PTN, PTP4A3, PUM3, RAB1B, RAB31, RAB34, RAD21, RARRES2, RASD1, RASD2, RASL11A, RASL12, RBBP6, RBM3, RBMX, RCSD1, RERG, RERGL, RGCC, RGS16, RGS3, RGS5, RHOB, RIF1, RNF152, RNPC3, ROCK1, ROCK2, RRAGA, S100A10, S100A11, S100A13, S100A4, S100A6, S1PR3, SARAF, SAV1, SCD5, SCML1, SCN1B, SEC11A, SELENBP1, SERPINI1, SERTAD1, SFPQ, SIRAL2, SLC12A2, SLC25A25, SLC38A2, SLC40A1, SLC7A2, SLCO1C1, SLITRK4, SMC6, SMCHD1, SMIM3, SMOC1, SMTN, SNAPIN, SNRK, SNRPD2, SOCS3, SOD2, SOD3, SORBS2, SOX4, SP3, SPARC, SPARCL1, SPATA6, SPATS2L, SPON2, SPPL2A, SPRED1, SPRY2, SPRYD3, SRGN, SRSF7, SSPN, SSTR2, ST6GALNAC6, STOM, SULF2, SUPT4H1, TBX2, TCF15, TCF4, TECR, TENT5A, TERF2IP, TFG, TFPI, TGFBI, TIMP2, TIMP3, TIPARP, TJP1, TLE1, TM4SF1, TMEM100, TMEM176A, TMEM176B, TMEM259, TMEM38B, TMEM47, TMSB10, TNXB, TOMM7, TOPORS, TPD52L1, TPM1, TPT1, TSC22D1, TSC22D3, TSPAN3, TTYH1, TUBA1A, TUBA1C, TUBB4B, TUT4, TXNIP, UACA, UBA2, UBA52, UBALD2, UBE2D3, UPF3A, UVRAG, VAMP2, VCL, VMP1, WBP4, WNT6, ZBED6, ZBTB16, ZFAND5, ZFP36, ZFP36L1, ZFR, ZNF22, ZNF580

Column: 41467_2022_31950_MOESM17_ESM.xlsx-C3EC_DMED_DEGs-Unnamed_0
Caption: Supplementary Dataset 14
Genes (753): A2M, AAMP, ABCC9, ACTB, ACTG1, ACTN1, ADAMTS1, ADAMTS4, ADAMTS5, ADAMTS9, ADGRA2, ADGRF5, ADISSP, ADRA2C, AEBP1, AGT, AHCY, AHI1, AHNAK, AHR, AK3, ALDH16A1, ALDH1A1, ALDOA, ANGPT1, ANGPT2, ANGPTL1, ANKRD29, ANO6, ANTXR2, ANXA1, ANXA2, ANXA4, APOBEC3C, APOD, APOE, APOLD1, AR, ARF1, ARF5, ARFGAP3, ARHGAP20, ARHGDIA, ARHGDIB, ARID5A, ARID5B, ARL6IP1, ARLN, ARPC1A, ARPC1B, ASAP1, ASAP2, ATF3, ATF4, ATF6, ATF7IP, ATP1A2, ATP1B3, ATP5F1B, ATP5F1E, ATP5ME, ATP5MJ, ATP5PO, ATP8B4, ATRAID, BATF3, BAZ2B, BCAM, BCL2, BCL6, BCL9L, BCLAF1, BECN1, BEX4, BGN, BORCS7, BTF3, BTG1, BTG2, BZW1, C11orf96, C1QTNF1, C1orf35, CA3, CACNA1C, CALR, CAMK2N1, CAPN2, CAPZB, CAV2, CAVIN2, CAVIN3, CBR3, CCDC124, CCDC3, CCDC71L, CCDC80, CCDC85B, CCL2, CCL26, CCL8, CCN1, CCN2, CCND1, CCNG1, CCNL1, CCPG1, CCT2, CCT5, CCT6A, CD151, CD164, CD248, CD59, CD74, CD9, CDC37L1, CDIPT, CDK4, CDKN1A, CDKN1C, CEBPB, CEBPD, CERS2, CFAP298, CFAP97, CFD, CH25H, CHD3, CHD4, CHMP1A, CHMP2B, CIRBP, CLIC4, CLK1, CLSTN2, CMBL, CNN1, CNN3, COL18A1, COL1A1, COL1A2, COL21A1, COL3A1, COL6A1, COL6A3, COLEC11, COPS8, COX7A1, COXFA4L2, CPM, CPT1A, CREBZF, CREG1, CREM, CRIM1, CRIP1, CRISPLD2, CRLF1, CRYAB, CSGALNACT1, CSNK2B, CSRNP1, CTDSP1, CTSC, CTSF, CTSK, CWF19L2, CYB5A, CYB5R3, CYBA, CYCS, CYP1B1, DAAM1, DACT1, DCXR, DDHD1, DDIT4, DDX21, DDX3X, DDX3Y, DDX5, DECR1, DENND2B, DEPP1, DES, DHRS3, DKK3, DLX6, DNAJB4, DNAJC1, DNAJC3, DUSP1, DUSP22, DYNLL1, DYNLT1, DYNLT3, EBF1, ECI1, ECRG4, EDIL3, EDNRA, EDNRB, EEF1B2, EEF2, EFHD1, EFNA1, EGFL6, EGR1, EHD2, EI24, EIF1, EIF1B, EIF4A1, EIF4EBP1, EIF4H, EMC4, EMP1, EMP3, ENPEP, EPAS1, EPB41L2, EPM2AIP1, EPN2, EPS8, ERAP2, ERCC1, ESAM, ESYT2, ETS2, F8, FABP4, FABP5, FAM114A1, FAM120AOS, FAM13A, FAM153A, FAM89A, FBLIM1, FBN1, FBXO17, FGD4, FHL1, FILIP1, FILIP1L, FN1, FOS, FOXO3, FOXP1, FOXS1, FRZB, FST, FYN, GABARAP, GADD45A, GADD45B, GAPDH, GAS6, GCC2, GEM, GET3, GGT5, GJA4, GLIPR2, GLTP, GNB2, GNB4, GNL1, GOLGA8B, GOLGB1, GPM6B, GPS2, GPX3, GSC, GSN, GUCY1A1, H1-2, H2AJ, H3-3B, H4C3, HAGH, HBB, HCFC1R1, HES4, HEXIM1, HIC1, HIF1A, HIGD1B, HIPK2, HLA-A, HLA-B, HLTF, HMCN2, HNRNPA0, HNRNPA2B1, HNRNPAB, HNRNPC, HNRNPF, HNRNPH3, HNRNPK, HPF1, HSDL2, HSF1, HSP90AA1, HSP90B1, HSPA8, HSPA9, HSPB6, HSPD1, HSPE1, ID2, ID3, IER2, IFI27L2, IFITM1, IFITM2, IFRD2, IGFBP2, IGFBP3, IGFBP4, IGFBP5, IGFBP6, IL32, IL34, IL6, IMPDH2, IQSEC1, IRF1, IRF2BPL, IRS2, ISCA1, ISG20, ISL1, ISLR, ISYNA1, ITGAV, ITGB1BP1, JADE1, JAG1, JUNB, JUND, KANK2, KCNE4, KCTD12, KDELR1, KHDRBS1, KIF5B, KIF5C, KIFAP3, KLF11, KLF2, KLF6, KLF9, KLHDC2, KPNA4, KRTCAP2, LAMA4, LAMB2, LAMC1, LAPTM4B, LAYN, LBH, LDHA, LENG8, LFNG, LGALS1, LGALSL, LHFPL6, LMNA, LMO3, LPP, LRP1, LRRC17, LRRFIP1, LSP1, LTAP1, LTBP4, LUM, LURAP1L, M6PR, MAF, MAFB, MAFF, MAFG, MAMDC2, MAML2, MANBAL, MAP1A, MAP1LC3A, MAP3K13, MAP4, MAPK1IP1L, MARCKS, MAST4, MAT2A, MCAM, MCC, MCL1, MDK, MED27, MEF2A, MEF2C, MFGE8, MGAT1, MICU1, MIEN1, MIF, MLF2, MLH3, MOCS2, MRGPRF, MRPL20, MRPL3, MRPL32, MRPL43, MRPL51, MRPL54, MT1A, MT1E, MT1F, MT1M, MT1X, MT2A, MXRA7, MXRA8, MYC, MYH11, MYH9, MYL9, MYSM1, NAMPT, NAPA, NAPG, NBN, NCOA7, NDUFA1, NDUFA13, NDUFA3, NDUFA7, NDUFB1, NDUFB9, NDUFS2, NDUFV2, NES, NET1, NEURL1B, NEXN, NFE2L1, NFIB, NFIC, NFIL3, NFIX, NFKBIZ, NGF, NHERF2, NIBAN1, NID1, NMD3, NME4, NNMT, NOC3L, NOP10, NPC2, NPDC1, NPEPPS, NR1H2, NR2F2, NR4A1, NR4A2, NR4A3, NRGN, NSA2, NSMF, NT5DC2, NTHL1, NTRK2, NTRK3, NUDT4, NXN, OAF, OAT, ODC1, OLFML2B, OLFML3, OSMR, OSR1, OSR2, OTUB1, PABPC1, PALLD, PANK2, PBXIP1, PCBD1, PCBP2, PCSK1N, PCYOX1, PDE5A, PDE8B, PDGFRB, PDK4, PDLIM2, PDLIM3, PDLIM5, PEF1, PER1, PFDN5, PFN1, PGF, PHB2, PHGDH, PHLDA1, PHLDB1, PHYKPL, PI15, PIGP, PIK3R1, PIP4P2, PITPNB, PITPNC1, PLA2G5, PLAC9, PLN, PLOD2, PLPP3, PLXND1, PMEPA1, PNO1, PNPLA2, PNRC1, PPDPF, PPHLN1, PPP1CA, PPP1R12A, PPP1R12B, PQBP1, PRELID1, PRELP, PRP4K, PRPH, PRRT2, PRRX1, PRSS23, PRXL2C, PSMA2, PSMB6, PSMC4, PSMD7, PSMD8, PTGDS, PTGER3, PTK2, PTMA, PTP4A3, PTRH2, R3HDM2, RAB21, RAB5IF, RABGGTB, RAMP2, RAN, RANGRF, RASD1, RASL11A, RBBP6, RBM8A, RBMS1, RBPMS, RCAN2, RECQL, RELL1, REM1, RER1, RERGL, RESF1, RFLNB, RGCC, RGS10, RGS16, RGS5, RHEB, RHOB, RHOC, RHOQ, RMP64, RNASE4, RND3, RNH1, ROCK1, RPF2, RRAD, RSL24D1, RSRP1, RTN3, RUNX1, S100A10, S100A11, S100A13, S100A4, S100A6, SAMHD1, SAP30BP, SASH1, SAT1, SBDS, SCAMP4, SCAND1, SCN1B, SDC2, SDHD, SEC11A, SEMA5A, SERF2, SERINC3, SERPINF1, SERPINI1, SERTAD1, SESN3, SF3B1, SH3BP5, SIRAL2, SIVA1, SLC25A3, SLC25A4, SLC2A3, SLC33A1, SLC38A2, SLC39A14, SLC4A7, SLCO1C1, SLIT3, SLMAP, SMAD5, SMCHD1, SMIM26, SMIM3, SMOC1, SMTN, SNCG, SNRPB, SOCS3, SOD2, SOD3, SOX4, SPARCL1, SPRY2, SPTBN1, SPTSSA, SREK1, SRGN, SRP72, SRRM1, SSB, SSPN, SSR3, SSR4, ST6GALNAC6, STAT3, STOM, STXBP3, SULF2, SYNCRIP, SYNE2, SYNPO2, SYPL1, SYTL2, TAGLN2, TAOK3, TBC1D5, TBX2, TCIM, TEAD3, TERF2IP, TFAM, THY1, TIMM10, TIMP2, TIMP3, TIPARP, TJP1, TM4SF1, TM9SF3, TMA16, TMA7, TMBIM4, TMEM115, TMEM165, TMEM176A, TMEM242, TMEM38B, TMF1, TMSB10, TMSB4X, TMX2, TNFRSF12A, TNFRSF1A, TNRC6C, TNS2, TNXB, TOMM40, TPGS1, TPI1, TRIB2, TRIM28, TRIP12, TRMT10C, TRMT61A, TSC22D3, TSPAN12, TSPAN3, TTC3, TTYH1, TUBA1A, TUBA1B, TUBB, UBE2A, UBE2D1, UBE2D2, UBE2D3, UBR2, UBXN4, UFC1, UGCG, UQCRC1, UQCRC2, VAMP5, VAPA, VDAC2, VGLL3, VIM, VMP1, VPS72, WASL, WBP2, WBP4, WNK1, WNT6, XRN2, YBX3, ZBED6, ZBTB38, ZC2HC1A, ZC3H6, ZDHHC14, ZEB2, ZFAND5, ZFHX4, ZFP36, ZFP36L1, ZFP36L2, ZNF24, ZNF511, ZNF644, ZNRD2
